Source: Rummagene, which extracts columns of genes from supplementary tables. Genes are given as human symbols even where the study used another organism, and not in the table's order.

Genes (224): PRDM8, INSL5, ARPP21, CCN1, CORO1A, STXBP6, KRT17, NSG2, BEST4, GNG3, MEGF11, SRRM3, CSMD1, CRYM, ABCG4, CSF3R, CHI3L2, BACE2, ADAMTS18, CD3E, PTGFRN, SLC17A8, C3, KCNK13, OASL, FAM20A, S100A6, TLR5, TFEC, GDA, CD6, UCP2, KCNMB1, MSN, FCER1G, KLHL1, HOXD9, CCDC200, HCLS1, MEPE, CASP1, LRG1, SNAI1, OLFM1, VWA3B, PPARG, TBX21, SFRP4, SLC17A7, LILRB2, OSR2, KCNJ5, TMEM271, MMEL1, COL8A1, GNLY, CD58, SCN2A, PYDC1, C7, HAMP, BEX5, SERPINB8, IL13RA2, NCR3LG1, CARTPT, PRR36, KYNU, S100A3, TRIM21, SVOP, ATP2B2, BRINP1, ATP6V1G2, IL32, IL18, RGS4, TIFA, SHC3, NSUN7, HLA-DMA, SWAP70, NFKBIZ, EPN3, IFIH1, GSDMA, MTMR11, GPR21, THBS1, SIX2, ADAM19, HAVCR2, SAPCD2, ITPRIPL1, EN1, CASP8, TRIP6, BTK, WNT7B, ZC3H12D, TENT5B, SKAP2, HECW1, SERPINB1, LRMDA, PDE1A, NRXN3, CMTM7, MARVELD1, FGFBP2, SLC15A3, STING1, PDE6G, CHRM2, DACH2, IL2RG, IFI44L, TFPI2, HLA-DMB, LHX6, PAX3, EPHA8, IL1RAP, TMEM150B, GBP1, SLC47A2, CFAP45, APLNR, GFRA1, FN1, ESX1, DPEP1, MAPK8IP2, GATA3, PI15, XKR8, CLEC10A, PLAUR, SCRT2, OTOS, OSCAR, RASD2, FNDC3B, CD163, RGS10, CTF1, CD248, ANKRD34C, WSCD2, UBE2QL1, LRRC2, JAKMIP1, CST6, CA3, DKK1, APOL2, LOC102724971, REPS2, THEMIS2, MYO5C, ISG15, CLEC2L, IL27, CKMT1A, KCNH5, CLVS2, MARCO, COL6A2, GRM5, AKAP5, MC4R, CD72, IRF5, CFAP107, TCF24, SNCB, CYTL1, GDF5, PITX2, EPHA10, UNC79, CXCL14, HELZ2, LHX5, C1QA, SLC43A3, WAS, CLCF1, EGR4, MYZAP, TESPA1, GLRX, MADCAM1, CELF3, HFE, CTXN3, CD37, BATF2, IQSEC3, TOM1L1, PTPRC, GAP43, PTPRN, TMC8, DOCK2, IL10, SERPINA1, SCN7A, CALN1, SGMS2, ICAM1, ECHDC2, CNTF, ENG, GSX2, SIT1, TLR6, LCP2, AQP9, VSTM1, SLN, TSPO, NFAM1, SBSPON
Column: Table_2.xlsx-Sheet1-gene
Caption: mechanisms that regulate their clinical outcomes. Altogether, we found 307 dysregulated genes (Figure 3A; **Supplementary Table 2**)  Click here for additional data file

Genes (34): PIK3CA, PRF1, CD8A, IFNGR1, IL17RA, EIF2AK3, CASP1, CD4, ATG5, PDIA3, HMGB1, P2RX7, TLR4, HSP90AA1, MYD88, NT5E, IFNB1, LY96, CASP8, IL1R1, IFNA1, FOXP3, IL10, IL1B, CALR, BAX, ENTPD1, CXCR3, IL17A, IFNG, IL6, TNF, CD8B, NLRP3
Column: Table_1.xlsx-Sheet1-gene_symbol
Caption: the gene set of 34 ICD-related genes were acquired from the previously published paper (**Supplementary Table 1**)  Click here for additional data file

Paper: PMC10154552
